Source: Rummagene, which extracts columns of genes from supplementary tables. Genes are given as human symbols even where the study used another organism, and not in the table's order.

Genes (41): DACH1 DLX1 DLX2 DNMT3B EGR3 ESR1 EZH2 FOXA1 FOXA2 FOXP1 FOXP2 FOXP3 GATA1 GATA6 GLI2 HAND1 HOXA10 HOXA11 HOXA2 HOXA3 HOXA7 HOXA9 HOXB1 HOXB13 HOXB3 HOXB5 HOXB8 HOXC10 HOXC12 HOXC4 HOXC5 HOXC6 HOXC9 HOXD1 HOXD10 HOXD4 HTR7 IRX4 ISL1 JUN KLF2
Column: TSWJ2014-186508.pdf-8-CDX2

Genes (41): CRIPTO LIN28B LMX1B MSX2 MYC NANOG NEUROD1 NFATC1 NKX2-2 NOTCH2 NR2F2 OLIG2 PAX1 PAX5 PAX6 PAX9 PCNA PITX2 PITX3 POU4F1 POU4F2 POU5F1 PPARG RB1 RUNX1 SIX2 SMAD2 SOX2 SOX6 SOX9 SP1 STAT1 STAT3 TBX5 TERT TLX3 VDR WRN WT1 ZFPM2 ZIC1
Column: TSWJ2014-186508.pdf-8-KLF4

Paper: PMC4273554
